Paper: PMC10728431
Gene lists read by software from the paper's tables and supplementary files (Rummagene). Names were converted to human gene symbols, whatever the organism studied; row order is not kept.

Column: 42003_2023_5675_MOESM4_ESM.xlsx-Supplementary_Data2-Uniprot_ref_gene
Caption: Our C. lingua transcriptome analysis revealed a high number of mobile elements such as LINE-**1**  Supplementary Data 1–9
Genes (25): CHAT, CBS, GAD1, NOS3, HDC, GLS2, HNMT, CTH, NOS2, DBH, CYP2D6, ACHE, DDC, MAOB, ALDH3A2, BCHE, TPH1, TH, MOXD1, MAOA, HMOX1, PNMT, GAD2, NOS1, COMT

Column: 42003_2023_5675_MOESM4_ESM.xlsx-Supplementary_Data3-Uniprot_ref_gene
Caption: Our C. lingua transcriptome analysis revealed a high number of mobile elements such as LINE-**1**  Supplementary Data 1–9
Genes (9): SLC6A4, SLC6A12, SLC6A1, SLC6A2, SLC32A1, SLC18A3, SLC1A3, SLC17A5, SLC6A6

Column: 42003_2023_5675_MOESM4_ESM.xlsx-Supplementary_Data4-Uniprot_ref_gene
Caption: Our C. lingua transcriptome analysis revealed a high number of mobile elements such as LINE-**1**  Supplementary Data 1–9
Genes (35): SV2A, DNAJC5, RIMS1, SYNGAP1, RAB5A, SYNGR1, STX6, SVOPL, VAMP2, ATP4A, STX1A, RAB27A, SLC30A3, SNAP29, RAB7A, RAB3GAP1, VTI1B, SV2B, NSF, RPH3AL, UNC13A, NLGN1, STX7, TUBB, RAB27B, SNAP25, VAMP1, RAB3B, VTI1A, VAMP4, SNAP23, SNCA, SYP, SNCB, RAB3A

Column: 42003_2023_5675_MOESM4_ESM.xlsx-Supplementary_Data5-Uniprot_ref_gene
Caption: Our C. lingua transcriptome analysis revealed a high number of mobile elements such as LINE-**1**  Supplementary Data 1–9
Genes (19): CALB1, PVALB, PIP5K1C, AP2M1, ITSN1, EPN1, CLTC, SNAP91, DNM1, HSPA8, PACSIN1, SCAMP1, SH3GLB1, DOC2A, AMPH, CALB2, SYT1, CLTB, SGIP1

Column: 42003_2023_5675_MOESM4_ESM.xlsx-Supplementary_Data6-Uniprot_ref_gene
Caption: Our C. lingua transcriptome analysis revealed a high number of mobile elements such as LINE-**1**  Supplementary Data 1–9
Genes (37): GLRA1, HTR3A, MAP1B, GABBR1, GLRB, ADRA1B, GABBR2, GRIN1, HTR7, GRK2, GRID2, STRN, ADRB2, BCL2A1, AKAP13, ADRA2B, GABRB3, GABRB2, GUCY1B1, ADRA1D, ACHE, ADRA2A, GRIP1, GABRA1, ADRB1, CHRNA7, GRIK2, ADRA2C, GABRG2, GABRA2, AKAP5, HTR1A, NTRK2, ITPR1, HTR6, ADRB3, ADRA1A

Column: 42003_2023_5675_MOESM4_ESM.xlsx-Supplementary_Data7-Uniprot_ref_gene
Caption: Our C. lingua transcriptome analysis revealed a high number of mobile elements such as LINE-**1**  Supplementary Data 1–9
Genes (49): SCN8A, SCN10A, KCNQ1, KCNJ2, KCNH4, CACNG7, KCNH1, CACNA1H, KCNH2, CACNA1G, KCNA2, CNGB1, CACNA1D, CACNG4, SCN3A, SCN4A, SCN9A, CACNA1S, CACNA2D1, CACNA2D2, CACNA1E, CACNG2, HCN1, CNGA1, SCN1A, KCNK9, SCN11A, KCNA3, CACNA2D4, ASIC1, SCN7A, SCN2A, CACNA1I, CACNG8, KCNH3, KCNMA1, CACNA1F, KCNT1, KCNT2, CACNA1C, KCNQ2, KCNA1, KCNA4, CACNA1B, CACNB1, CACNA1A, NALCN, SCN5A, KCNN2
